Paper: PMC11269815
Source: Rummagene, which extracts columns of genes from supplementary tables. Genes are given as human symbols even where the study used another organism, and not in the table's order.

Column: mmc2.xlsx-PDM24-GENE_NAME
Genes (30): FBN2, NGF, PRAMEF15, ZAN, DMXL1, MYO9A, TRPV1, DNAJC11, AJAP1, PAX6, KRAS, SELENOP, TNFRSF12A, DISP2, COMMD8, OR10X1, ZFTA, TMEM94, LDLR, KPNB1, INPP5D, ANKRD30A, ABCD4, VWF, TRIM60, MROH1, AJM1, LYPD4, FCRL3, AKAP13

Column: mmc2.xlsx-PDM30-GENE_NAME
Genes (53): TEX15, SLC22A31, TRMT1, GCK, KLF6, GTF3C3, SYNE1, MC1R, KRAS, ARFGEF2, PCLO, AHCY, EPHA6, RHOH, KLRD1, ANKRD62, SPATA31D1, RERE, CDCA3, PLXNB2, TNRC6A, SSTR2, ZNF800, FAT3, COL9A3, JUP, MUC5AC, ARMCX5, SPTBN2, DNAH11, RBM20, CNTLN, TGFBR2, CHRM4, FRMD4A, MLH3, RAD51B, NRXN3, SYDE1, KNG1, PLCL1, SLC15A1, USP40, POU2F2, COL16A1, PLCB3, TP53, ATP4A, CYP11B1, HOOK2, PIK3R1, SLC22A13, FBXL18

Column: mmc2.xlsx-PDM36-GENE_NAME
Genes (83): ARHGEF4, CLNK, KRAS, TPI1, ARHGEF19, NAT1, ZDBF2, MYOZ3, HOMER2, KLK6, CDK5R2, ITGB6, NAV2, TPO, COL6A6, CHD6, ITGBL1, DLGAP2, ZNF396, HAVCR1, DENND2B, NGFR, OR10A4, UNC5B, CDKN2A, JAK3, OR13G1, PRPF40A, KBTBD11, SULT4A1, PTPRD, CIC, MUC4, GNAT3, FBXO33, SIDT2, VAV1, GARIN4, OR2T12, EPM2AIP1, TMEM94, ELFN2, SLC41A3, OR2T6, PCBP3, ARMC6, CYP4F11, SKOR1, PPP2R1A, PNCK, FAT3, PSMA1, KMT2D, SMAD4, PXMP2, TG, ADAMTS2, ARID3A, CNBD1, USP35, HUNK, OGDHL, PPP1R15B, ZNF569, PNLIP, EIF2AK1, KCNU1, ZBTB20, RUNX1T1, ACSL5, ADAMTS4, MATN4, PEG3, ACVR2A, H4C5, NEXMIF, TP53, ARMCX3, DUOX1, FANCG, FAM216B, THBS2, MYLK

Column: mmc2.xlsx-PDM38-GENE_NAME
Genes (61): DMGDH, VWF, ADAMTS7, DNAH10, ALPK1, UBAP1L, TAOK1, PLD1, RPL11, IRGC, AKR1B10, PRAMEF17, SVOP, MGMT, GTF2IRD2, SCTR, HCN1, ATM, ABCB5, KCNJ8, HOXC5, FCGBP, ZNF862, IGF1R, ITGA7, PLCH1, CTRB2, CPEB2, PSMD14, OLFM3, MATR3, PTPRJ, IFT172, MYH7, CLDN5, KCNJ15, VMA21, DPY19L4, PRSS1, PRDM9, UBR3, CHRNA9, SSTR4, BRAF, ZNF610, VSTM2L, MOCS1, DPP6, CSNK1A1, CNTNAP4, RASL10B, CT45A3, DDX39A, RPRML, DDX5, BOK, CCDC6, FAM47B, LRRCC1, ZNF513, FXYD5

Column: mmc2.xlsx-PDM39-GENE_NAME
Genes (98): ZIC3, TP63, NGF, PCDHA13, PRAMEF20, MRE11, FMN2, PACRGL, CD81, BLTP1, MUC16, MTRFR, VCAN, MTSS2, TENT5B, PRR19, GGTLC1, PKHD1, PPP1R12C, ZNF135, VGLL2, ITGA5, FNTA, ADGRV1, BDNF, KIF26B, ACSS3, SLITRK2, NRCAM, SLC15A3, SMC1B, KRAS, CEP350, GPR4, NEUROG3, NYAP2, KLHDC8A, SST, U2AF2, ACVR2A, SBK1, DZANK1, SCN4A, UBQLN3, SLC25A48, TTN, LCP2, SPATA19, A2ML1, SOBP, GALR2, PCDHGA12, SMAD4, PRRG3, CAMK1G, SV2A, TP53, MSC, TLN2, ANGPTL6, CRX, ARHGAP39, DPP3, PDZRN4, SPO11, KCNJ6, CNMD, SLC13A1, WAC, RIMS1, TAPBP, MUC5B, KLHL20, OBSL1, NLRC3, POU6F2, KREMEN1, TNIP1, MIDN, ANKRD30BL, ELF3, PSG4, DNAH5, KIAA0513, CHRNA1, CDH4, CD79A, RIMS2, TENM3, MUC4, MRGPRX3, CTNND2, ELAVL3, KMT5C, PIM3, PFKFB3, CPNE4, CLDN8

Column: mmc2.xlsx-PDM40-GENE_NAME
Genes (119): AMD1, TSNARE1, FAM120A, ILF3, UBAP2L, PPP1R37, STARD7, HNRNPAB, KRTAP2-3, VEGFC, OBSCN, CPVL, ELAVL2, HEATR3, CLK3, MYH11, SMARCC2, SEMA5A, CUX2, HOXB5, ZNF827, PSMA5, GNE, PPP2R2B, FBXO41, PFKFB1, PRDM6, SCN7A, SMO, NAPSA, FAM222B, KICS2, KDM6B, MTMR3, AEBP2, ZDHHC21, MLLT3, GRIK5, ETS2, SMARCD3, HOXC9, SRPK2, HIC1, FGF8, SFRP1, HDAC6, PID1, OPA3, RGS7, TOGARAM2, PRDM12, INA, COL11A1, RYR2, GLB1L, DMAP1, KCNH2, CKS2, KHDC4, ZNF311, MTTP, STRBP, KRAS, ARID1A, KIF18B, KDM5C, SLC25A11, BIRC6, IRX2, RAB39B, ANKHD1-EIF4EBP3, ADGRB2, RPLP1, FOXC1, NANOS3, BHLHE22, OCSTAMP, ELFN1, SFMBT2, ATP1B1, RNF11, ACVR2A, NR1D1, CATSPERG, INTS4, TRIL, KIAA1549L, MTA1, AGAP1, STK39, RAN, OGDH, BRPF1, CAPZA1, TUBA3D, TTC6, UNC79, MARK2, ENOX2, SAMD1, MAEL, TGM1, OR4F6, MYO16, OR4A15, PATZ1, GGTLC2, GABRQ, SLC16A3, ADCY8, TP53, GPR27, SLC8A2, CABIN1, CRMP1, H2AC25, LAMA1, SETD5, KCNK9

Column: mmc2.xlsx-PDM41-GENE_NAME
Genes (51): APOB, EIF2AK4, AGPAT1, LNX1, DNAH7, DCAF12L2, PLCG2, DCDC1, PRKCE, PRAMEF15, MYH4, EXOSC8, SCN9A, PAQR5, PCDH18, CDKN2A, EXOSC7, SLC2A11, LRRC61, SRCIN1, TNRC18, ZP3, PDCD6IP, IRGC, RMC1, IER5, TGFBR1, TP53, PIAS1, FZD10, NLRP4, KRAS, RTL3, MUC12, TRIM48, CD22, PCDHA3, ATXN7, ARHGEF4, PTCH2, MKRN3, ZWINT, ACSBG1, FTCD, PCDH15, HOXA4, SYNE1, TUT1, OR5D16, SEMA6D, CNTN2

Column: mmc2.xlsx-PDM168-GENE_NAME
Genes (74): PCDHGA2, RNASEH2B, RTL1, SLC35A5, PLEKHG3, ADAMTSL5, PHACTR1, L3MBTL4, DDX21, ADAMTS1, SYNE1, ZNF184, HNRNPA1, MFN2, TNPO3, C22orf23, PPARGC1B, SSTR1, LRRC30, TAF7, DEPDC5, ATP13A3, CLASP1, PTPN5, KRAS, OR7G3, TRIM8, RCAN2, HSPB2, KBTBD6, FSIP2, CELF2, ADGRL4, PEG3, AIMP2, CENPS-CORT, NOL12, TREM2, LCT, APBB1, H1-2, EGF, TMEM259, CILP2, ATP11C, KPNA1, SAFB2, MRPL3, ZDHHC24, HMOX2, ST6GAL1, DCLK2, SMAD4, NSMAF, SALL1, SOX11, NTN5, ACBD4, NRIP1, ARMCX1, IFT57, DST, ARHGAP9, TP53, MAOB, CPLX4, CWF19L2, HYDIN, CASZ1, CDKN2A, KCND3, BEST1, ZNF98, HUWE1

Column: mmc2.xlsx-PDM107-GENE_NAME
Genes (73): COL6A5, NYAP2, MAP10, SCN4A, ERVV-1, COL11A1, NOC2L, TP53, ATP10D, ABHD2, GPR158, ARAP2, TTN, DMC1, KDM5C, IQSEC3, OR11H1, ATP6V0B, POLR2H, BRCA2, ZNF462, ZFHX4, PCLO, CCR3, OR8K1, CHRNA4, ZNF598, SRRM4, GK2, HMCN1, MACF1, ABCG5, SCN9A, FAM124B, SMARCA4, KRAS, ACVR1C, ADGRV1, KRTAP10-1, NRDE2, ALPK3, NR1H4, ANKRD13B, SLC39A11, RPL3, KDM3B, GGT5, GLRX5, ABCD2, HSPB1, LRRC8D, KCNQ2, MMP16, IGFBP7, C4orf50, KRT86, GARNL3, TDRD15, PLEKHH3, SIGLEC11, PNKD, IGDCC4, SPART, SLCO1C1, ADCY6, DGKG, SACK1H, EPC2, LTBP2, GRIA2, KIF5B, NBAS, OR5AN1

Column: mmc2.xlsx-PDM179-GENE_NAME
Genes (61): COG4, KLF2, IQSEC3, KIAA0586, MUC16, CPEB4, POTEI, KRTAP26-1, KIF4B, COP1, CFAP54, ZBED8, SVIL, NAP1L5, P2RX3, NIF3L1, WEE1, ATP1A1, GRIA1, MACF1, SF3B1, NPRL3, DDX43, ELFN2, SIL1, ADAMTS20, POLR2H, MPO, AZGP1, CHST2, SLC6A2, KCNB2, LEMD3, H3C13, SLC9C2, KRAS, SLC36A2, TGFBR2, PRRT1B, GPX5, ETV6, MKI67, RPUSD1, SIPA1L2, NLGN4X, EFCAB11, OR2T3, SHANK3, TP53, ZNF207, TSPAN13, PLA2G15, ANK1, SRSF1, MXRA5, LHX1, ABCB8, NLRP3, ZNF483, NWD2, ALAD

Column: mmc3.xlsx-List_of_genes_GO0016055-Unnamed_1
Genes (420): LEF1, WNT5A, LEO1, CCDC88C, GID8, TMEM131L, BMP2, MESD, SMARCA4, MDFIC, COL1A1, ILK, HESX1, CXXC4, CTR9, TERT, KPNA1, CCAR2, DDB1, SALL1, ETV2, NKD2, WNT1, NFKB1, DKK1, RTF1, SOX9, CDK14, DDX3X, DLX3, TAX1BP3, ZNF703, RUVBL1, WWOX, MDFI, LIMD1, ZBTB33, CELSR2, FBXW4, LATS2, MLLT3, TSKU, VCP, EGF, BCL7B, PTK7, HDAC1, KLHL12, CUL3, AMER3, NOTCH1, TLR2, CSNK2A1, FAM53B, NOTUM, CDH3, WNT6, PFDN5, DLX5, RBPJ, SOX10, USP8, BICC1, CSNK1G1, FGF2, DVL2, RNF146, WNT16, FERMT1, ATP6V0C, TLE5, RNF14, GPC4, FOXD1, PTPRO, AMER2, TMEM237, MITF, ZNRF3, SOX2, MED12, SNX3, MKS1, PBXIP1, GLI1, RAPGEF1, AMFR, MARK1, RAB5A, PIAS4, TSC2, DKKL1, RSPO2, RPS12, WNT3, CAPRIN2, RNF220, OTUD5, RNF138, VPS35, KREMEN2, CSNK1E, GSK3A, SEMA5A, SMAD4, SFRP2, SOX7, APCDD1, ABL2, TMEM198, EDNRA, STRN, TCF7L2, TGFB1, TMEM196, TLE1, AMOTL2, PRDM15, OTULIN, CSNK1G3, GLI3, DRAXIN, LRP4, PRKAA2, TMEM170B, SOX17, BMAL1, TBL1XR1, EGR1, EDNRB, TCF7L1, GRK6, LRP1, DVL3, DRD2, SDHAF2, USP34, PAF1, UBR5, SNAI2, SPIN1, LMX1A, HBP1, PYGO2, NDP, PTPRU, AMER1, WNT2B, BCL9L, FZD4, EGFR, LRP6, ARL6, PLEKHA4, EDA, CPZ, ATP6V1C2, DVL1, CELSR1, CDC73, TMEM132A, MCC, TNIK, PRKN, RBMS3, RUVBL2, TMEM9, DISC1, WNT4, ISL1, FZD8, DACT3, GSKIP, RNF213, SIAH2, DAPK3, CER1, FUZ, G3BP1, VAX2, GSC, TLE3, TMEM88, ADGRA2, TBX18, WLS, CD44, USP47, WNT10A, ANKRD6, TLE2, WNT7A, NHERF1, WNT2, NDRG2, RAC3, FZD5, CCN4, MBD2, PPM1A, DCDC2, RSPO4, GPC3, CSNK1A1, CRBN, CTNNB1, MYC, DAAM2, ZEB2, LZIC, HNF1A, SULF2, PPP2R3A, NFATC4, APP, PRKAA1, CBY1, HDAC2, PSEN1, SHH, NKD1, CCND1, TNKS, NOG, GRK5, THRA, MAPK14, ENPP1, LECT2, RSPO3, NPHP3, IFT80, CTNNBIP1, SIX3, KLF15, GRHL3, FOXO3, FZD10, APC, VGLL4, MACF1, WNT9B, GSDMA, SOX13, TLE4, SRC, SDC1, BAMBI, FRAT2, APOE, CYLD, SFRP1, SMAD3, DIXDC1, CCNYL1, PKD1, AIDA, FZD1, CTHRC1, CALCOCO1, JADE1, LDB1, MYOC, UBAC2, DKK2, HIC1, PYGO1, GPRC5B, VANGL2, SULF1, IFT20, WNK2, FRAT1, TMEM64, AXIN1, TRABD2B, TNN, LGR5, SCEL, WNK1, PKD2, FGFR3, NRARP, WNT7B, TMEM67, EPM2A, CSNK1G2, RSPO1, SCYL2, TGFB1I1, INVS, VPS4B, ATP6AP2, SOSTDC1, AXIN2, CDH2, NPHP4, CELA1, ZBED3, LRP5, EXT1, ROR2, RECK, SOX30, SENP2, DAB2IP, ADNP, MARK2, GSK3B, WNT9A, LRRK2, BRD7, FOLR1, SHISA6, UBE2B, ROR1, PORCN, SFRP4, KRT6A, SFRP5, SHISA3, WWTR1, STK4, GRB10, ABL1, CSNK1D, WNT11, LATS1, STK3, PTEN, GNAQ, MAD2L2, CELSR3, FGF10, PITX2, WNT10B, FGFR2, DKK4, CSNK2A2, CTNND1, BTRC, TNKS2, RAC1, SIAH1, LMBR1L, EMD, NPPA, FERMT2, NKX2-5, KANK1, DEPDC1B, FZD7, ZRANB1, FZD9, FOXL1, LGR4, SOX4, PRICKLE1, ALPK2, YAP1, SOST, ITGA3, EDN1, BCL9, FZD6, CTNND2, AMOTL1, HMGA2, PLPP3, WIF1, JRK, KLF4, DACT2, DAB2, NLK, APC2, FOXO1, MESP1, RYK, LGR6, SNAI1, DKK3, GREM1, FGF9, FZD3, KREMEN1, TRPM4, TTC21B, DAAM1, SHISA2, CCNY, DDIT3, CTDNEP1, NDEL1, WNT3A, NXN, COL6A1, FRZB, PIN1, CAV1, RNF43, BARX1, HNF1B, WNT8A, CDH1, TIAM1, WNT8B, FZD2, CHD8, CSNK2B, TCF7, MAP3K1, CPE, STK11, FBXW11, DACT1, MDK, SKIC8, CCNE1, LZTS2
